Paper: PMC10041652
Gene lists read by software from the paper's tables and supplementary files (Rummagene). Names were converted to human gene symbols, whatever the organism studied; row order is not kept.

Column: JCB_202205137_TableS2.xlsx-Table_S2-Gene
Genes (229): A2M, ADAMTS1, ADAMTSL4, ADM, AGA, AGRN, ALPG, ANG, AOC1, APOC3, ARSA, ARSB, ART4, ASAH1, AZGP1, B2M, BMP1, BMP2, BMP6, C1QTNF3, C1R, C1RL, C1S, C3, CA11, CALR, CALU, CCDC80, CCN1, CCN2, CD55, CD59, CEMIP, CFB, CFD, CGA, CHID1, CLU, CNPY2, COL12A1, COL4A1, COL5A1, COL5A3, COLGALT1, CPA4, CREG1, CREG2, CRISPLD2, CRLF1, CRTAP, CST3, CTBS, CTSA, CTSB, CTSC, CTSD, CTSF, CTSL, CTSV, CTSZ, CUTA, DCD, DNAJB11, DNASE2, DPP7, ECM1, EFEMP1, EFNA3, EPDR1, ERO1A, ERP29, F10, FAM3C, FBLN1, FBLN2, FBLN5, FGFBP3, FJX1, FKBP10, FN1, FSTL3, FUCA1, FUCA2, GAA, GAL, GANAB, GAS6, GBA1, GDF15, GGH, GM2A, GNPTG, GRN, GUSB, HEXA, HEXB, HPSE, HSP90B1, HSPA13, HSPA5, HSPG2, HTRA1, HYAL1, HYOU1, IFI30, IGFBP3, IGFBP7, IL6, INSL4, LAMA1, LAMA3, LAMA5, LAMB2, LCN1, LGALS3BP, LGMN, LIPA, LOX, LOXL2, LPL, LRG1, LTBP3, LTBP4, LTF, MAMDC2, MAN2B2, MANBA, MANF, MATN2, MATN3, MCFD2, MESD, METRN, METRNL, MINPP1, MMP12, MSLN, MUCL1, MYDGF, NAGA, NBL1, NENF, NEU1, NOG, NPC2, NPTX1, NRDC, NTN4, NUCB1, NUCB2, OAF, OLFML2A, OS9, P3H1, P4HA1, P4HB, PAPPA, PCOLCE2, PCSK9, PDIA3, PDIA4, PDIA6, PKDCC, PLA2G15, PLAUR, PLBD2, PLOD1, PLOD2, PLOD3, POFUT1, POGLUT2, PPIB, PPT1, PPT2, PRCP, PRDX4, PRG4, PRKCSH, PRNP, PRSS23, PRSS56, PSAP, PXDN, RCN1, RCN2, RCN3, RNASE4, RNASET2, RTN4R, SDF2L1, SDF4, SEMA3B, SEMA3C, SEMA3F, SEMA7A, SERPINE2, SERPING1, SERPINH1, SERPINI1, SGSH, SIAE, SIL1, SMOC1, SMPDL3A, SPOCK1, SRGN, STATH, STC2, SUMF2, SVEP1, TFPI, TGFB1, THBS4, TIMP1, TIMP2, TIMP3, TINAGL1, TLL1, TNC, TOR1B, TPP1, TSKU, TWSG1, TXNDC12, TXNDC5, UGGT1, VTN, WFDC1, WNT5A

Column: JCB_202205137_TableS3.xlsx-Sheet1-Gene_Name
Genes (26): ERC1, ERC2, EXOC1, EXOC2, EXOC3, EXOC4, EXOC5, EXOC6, EXOC6B, EXOC7, EXOC8, GAPDH, MICAL3, PIP5K1A, PIP5K1B, PIP5K1C, PPFIA1, RAB6A, RALA, RALB, RIMS1, STXBP1, STXBP2, STXBP3, UNC13B, UNC13D
